Paper: PMC11015090
Gene lists read by software from the paper's tables and supplementary files (Rummagene). Names were converted to human gene symbols, whatever the organism studied; row order is not kept.

Column: zookeys-1197-043_article-116342__-s001.pdf-3-Unnamed_0
Genes (13): MT-ND5, MT-ATP8, MT-ATP6, MT-ND3, MT-ND6, MT-CO2, MT-ND2, MT-CO1, MT-CYB, MT-ND4, MT-ND4L, MT-ND1, MT-CO3
